Paper: PMC10235919
Source: Rummagene, which extracts columns of genes from supplementary tables. Genes are given as human symbols even where the study used another organism, and not in the table's order.

Column: supplementary_table_3.xlsx-Sheet1-Unnamed_1
Caption: Table S3 The differentially expressed genes induced by FSH
Genes (91): RIPPLY1, DLX1, CERS3, FGR, LMOD2, SLC22A3, C1orf210, KCNMB1, LRRC75B, AARD, OVOL1, HYAL4, FGFBP3, CEP290, DEFB1, CAMK1G, C1orf185, SNCB, BBOF1, KCNJ15, CCL5, LANCL3, ACOD1, SYT4, GPC3, CREG2, CHRNA5, NRN1, GREM1, IGF1, CCR7, ZMAT1, PPBP, NTM, RTKN2, CADM3, CHST1, CHCHD10, ASTN2, ISLR2, ENDOG, FDCSP, EGR1, NAP1L2, PDYN, CTSL, EPHA10, APBB1IP, KCNJ13, CDK5R1, DDO, HS3ST1, GDF10, SHC3, CA12, ARG1, SLC16A6, KCNH3, TNS4, SLC24A1, GPM6A, SYN3, NLRC5, CALML4, PEG3, CD80, MYO7A, IL13RA2, FMO2, WDR87, LVRN, MEDAG, ABAT, ERFE, MNX1, CNKSR1, DNAH5, PGLYRP2, NRCAM, CHRM2, SLC4A11, RNASEH2C, RASGEF1B, EDNRB, SLC2A2, SCN1A, NEB, CDKL1, BCL2L15, SLC16A14, FSTL4

Column: supplementary_table_2.xlsx-Sheet1-Table_S2_The_sequences_of_primer_and_siRNA_used_in_the_present_study
Caption: Table S2 The sequences of primer and siRNA used in the present study
Genes (18): CCR7, GDNF, CDK4, IGF1, EGF, CD80, EDNRB, CCND1, BMP4, GREM1, SHC3, EGR1, PEG3, PCNA, PPBP, FGF2, CCNE1, GDF10
